Source: Rummagene, which extracts columns of genes from supplementary tables. Genes are given as human symbols even where the study used another organism, and not in the table's order.

Genes (1317): IKZF4, ZNF230, FGR, SETX, PI4K2A, SRSF10, PEAK1, DCTN2, NIPAL1, RTN4R, RHOQ, OSBPL6, HES4, TRIM32, SLC26A5, IGDCC3, IPCEF1, CDKL4, HTR7, VAMP7, PEAR1, TPM3, POLI, KLHL11, DACH2, RNF157, HEY1, TTC9, GBGT1, PRAF2, FGF12, CFP, ALDH5A1, PCDH11Y, H4C13, APOB, PAFAH1B1, MXD3, ALDH7A1, APEH, FAM153A, MTX1, ZNF397, PHF7, CIITA, NECTIN2, CCZ1B, ATP9A, AMOT, ACO2, DPPA4, C9orf152, OR13C3, MROH5, ANXA2, CMSS1, ADAM29, GBP4, ADD3, EXOC8, MED29, CCDC198, DTL, PLA2G5, TDRKH, TRMT61B, HIPK2, FBXO11, CRYAA, SOCS7, SCN2A, UBA6, SLC35D1, ARMS2, PDLIM7, PIK3R3, FOXE3, CORO1C, IKZF1, PNPLA6, SLC29A1, NBPF9, BCS1L, DCST2, ALOX5AP, ZC2HC1C, TSEN2, ZNF256, BCL2L12, LBP, C11orf24, PRODH2, CNOT8, ZBTB9, METAP2, KLRG2, GNL2, ACSBG1, GPR63, PSMD13, PAPOLA, HRH2, PAEP, KRT75, POU3F3, TAF12, NUAK1, STPG4, NPTN, IPO8, CCDC191, CRYL1, NACA2, MAP3K8, BMP10, TBX1, VHL, AZU1, BMERB1, NPR2, ARID5A, TMEM176A, KRT39, STK36, MLYCD, RSU1, KLHL5, UTS2R, TBC1D3C, ZNF479, VWC2L, LCP1, TOPBP1, IRX1, OR1E1, FKBP15, MICAL2, ITK, CKMT1B, PSMD7, GALNT3, DRC2, PPAN-P2RY11, TMCC3, TMEM236, TEX9, GIGYF2, SLCO1B1, SKOR1, WBP4, EPB41L1, GPR155, SH3GL2, ATP1B3, THAP3, CAVIN1, TXNIP, SINHCAF, GSTT1, LRRN1, TMTC2, NAXE, ARMC1, FBL, ATP8B4, CILK1, FBN2, HCK, ZNF112, TSGA13, TYW1B, NES, GGA1, VMA12, WHAMM, PSMB7, ADRB2, KRTAP5-8, CDC26, IP6K3, SYCP3, ZNF385C, TLNRD1, PLEKHG7, SQSTM1, PPIAL4A, ZBTB34, LCE3B, NEDD4, SLC17A2, MYPOP, STAP2, DIS3, CKAP2, GNS, DCAF4, NIBAN3, GAPDHS, NEXMIF, GAST, SLC25A25, KLHL6, CCDC106, FAM167A, AEBP2, CORO2B, PLEKHA6, CXorf66, DNASE2, PRDX3, STYX, RRP9, ASZ1, ZNF667, ANKH, CEBPB, ROCK2, SYT8, NPNT, KRI1, BEND6, SLC12A8, ABCA6, ZNF547, KCTD2, TXNDC12, CST11, PRSS57, HOXD11, FUT3, ZMYND12, PPP1R36, CCR2, SFXN2, GINS1, CAMK2D, NUP62, BAGE, FOXN3, WEE2, ING5, RXRG, AMY1A, NKX6-3, MTFR1L, CLU, ANTKMT, TJP2, STK35, TMPO, CECR2, GPR87, TPM1, LETMD1, PAK5, GMPPB, TMEM266, WDR43, CPOX, KLHL12, PRKAG2, RRP7A, RAD52, OSR2, ZC3HC1, CCND2, OSBPL2, OC90, PRH2, TSNAX, CYP39A1, GPBP1L1, DCAF15, GFOD2, RFC5, VMO1, ANKRD65, DCTN1, ART5, SPC24, NUP35, ILK, NODAL, NIPAL4, HSP90AB1, RPS18, TPM2, ZNRF4, ELMO1, SNX17, PAPOLG, ATP4A, NBPF20, FHIP2A, AQP12A, MFF, RCCD1, ESD, CCNG1, SRP72, IKBIP, CNTNAP1, ZNF292, PARP4, NALCN, ANGEL2, TOR1AIP2, NKX2-2, BTBD6, AJAP1, MAP3K20, CS, HSPA9, RGPD1, SELENBP1, LMNB2, TMTC1, CDCA8, COG2, CIAO3, PARP6, IFIT1, ABCC8, GRAMD2A, LZTR1, CASP5, SLC35A5, PCNX1, GPBP1, AVP, DENND2A, SSX2IP, ELSPBP1, TEX36, IFIT2, KRT27, TTLL13, DUSP2, KCNJ9, STAU1, ISOC1, KCNA4, NRIP2, RWDD2A, SLC9A4, MPP1, BANK1, UBXN4, RUVBL1, ABHD16B, KRT9, PTPRB, PSMC5, SAMSN1, C3orf49, KCNJ14, TTC19, GM2A, LCN2, SH3GL3, RNF14, ZNF485, HAX1, ACAD11, CDK16, CHTF18, RGS9BP, NLRP10, SLC26A6, DHH, VCPIP1, NCR2, MCF2L2, UMPS, MACROD2, HOXB13, BTNL3, STAU2, ZNF491, PEF1, SOX11, SLC44A5, FAM91A1, TMEM50B, LARP4, HERPUD2, ZNF556, PPAN, TACSTD2, SEC14L5, GPR31, RSPRY1, SHTN1, PPIAL4G, MNX1, UBXN2B, CR1L, BCL2L15, CDX4, ADAT3, PDILT, ZBTB44, SOHLH2, GORASP2, ENOSF1, TIMM44, PIGO, MCM7, TEX2, PCDHA1, CBR3, RAMP1, ARHGEF4, ZMYM2, WDR47, RETSAT, CD4, GSG1, PPP1R14B, AGBL2, SGO1, LRRN2, BRIX1, TUB, CEP89, AQP3, PTGFRN, ANKRD28, IL37, ITGA11, FBXO42, PPM1B, SRP9, SLC37A2, DLX5, STAP1, NR0B1, TKT, CNOT3, CEP57L1, ATP10B, FXR2, IFI35, HAUS5, TEKT3, POC1A, PLEKHS1, TMEM179B, TAF1D, FOXRED1, DACT2, KRT79, CUL2, RAC1, TRAPPC11, RAD1, MNS1, ADH1A, FRMD4B, HES6, FAM111B, TBC1D3B, TXNL1, CENPP, AFG2A, CHST6, KALRN, TRIM67, SFT2D1, FOXD4, RGS12, ITIH3, SERPINB13, CACNG7, MAGEA2B, ALDH3A1, KRT6C, EIF2B4, DDAH2, DNAJC3, EXOSC3, CAP1, LAGE3, ZBTB42, HAL, CCHCR1, UNC5B, DNPEP, COMMD5, NDNF, PRDM16, NOX3, AKTIP, RBM43, NKTR, TOR1AIP1, ACSM2B, XDH, NDUFV3, GNAT1, TBXAS1, CDRT4, DFFB, HNF1B, EIF3L, APOBEC1, PTPN21, KRTAP10-6, CSRP3, METAP1, CA9, KRT12, RAB2B, CLCN3, PNMA8A, REXO2, SYCE2, GDF7, KIZ, AK8, PLEKHG6, ATP23, KYAT3, SSPN, AGR3, ERO1A, DPYSL5, CEACAM20, HAUS1, NCCRP1, KLC1, PIK3R1, RPL6, NIFK, PCED1B, COX5B, CREB3L1, PM20D2, HDAC10, SACM1L, TMEM220, IQCN, SLC9D1, NR2E3, ERCC3, GRPR, CSNK1A1, BMPR2, RSPH9, AKIP1, SLC22A10, ROGDI, HLF, USP39, MORC2, KANSL1, SHPK, HFM1, GNMT, NIPSNAP2, NOL4, NUGGC, OR1J4, SFTPC, XPO5, COL17A1, CLEC18C, SENP3, SAXO6, STAG2, FOXD4L3, KCNJ6, LIMD1, IER2, RUFY3, BRCA2, METTL16, UTF1, CHIT1, KIR3DL3, MDGA2, EFS, MAGEL2, LRRC23, KRT222, KIAA1217, ATP13A3, ERCC5, CASP6, STARD5, RGL1, ZNF563, ABTB1, CD36, YY1AP1, CEP162, HOXC8, USP7, ADGRE1, KLF5, SEC14L3, CNPY3, MDM4, NEDD1, AKT1, ZCWPW1, FLOT1, BMP5, WWOX, WFDC8, LMBRD2, PARP8, MICU1, TOX3, QNG1, ASIP, CCDC40, RAN, MLLT6, TULP4, SLC10A5, TACR1, PJA1, CDC6, TRIB1, HSPA12B, KCNIP2, GHRHR, NDUFS4, OTUD6B, MS4A6E, SLC5A2, TSPAN13, FGF2, KCNH7, CD22, FAM241B, DMTN, BUD23, STYXL1, C4orf17, BTBD17, ZNF79, PLEKHG5, TGM5, BCKDK, MIOX, FCHO1, KLHL20, FBXW2, NUFIP1, HNRNPUL2, POU2F1, KRTAP12-3, TAP2, SLC16A9, TMPRSS6, INTS15, AGPAT1, STX19, OR5L2, TSPYL1, MMP10, ALKBH3, THAP8, TIMM23, DDX50, HADHB, ZBTB37, CTAG1A, CAP2, JMJD7-PLA2G4B, H4C2, GABRR2, SULT1A2, ZNF331, SMAD1, MORN5, SLC7A1, MYSM1, BLZF1, TXK, KRT85, WNT1, MCHR1, FHL3, ELMOD1, MVB12A, UBP1, CES4A, TMEM161A, ATP11A, BTBD7, CEBPA, SLC8A2, NCKAP1, WDFY3, FGF11, GPR137C, SULT1A1, HOOK1, CPSF7, HNF4A, CAMK2A, CDC14A, ENTPD3, ZNF528, ATP6V0D2, PPP1R7, ATP6V1D, CBS, CCDC27, PATL1, APOBEC3D, PCDH20, STAR, IQCB1, SYBU, ZNF263, GPR27, SGIP1, RNF145, PBXIP1, ARMCX1, UTRN, SPACA1, SRPK2, LTV1, CHRNA3, PCYT1B, PIH1D2, ENPP7, SRRM4, HBEGF, LCE2C, TRAF1, SULT1A3, KCTD4, BFSP1, NRG2, KCNK9, ZNF589, TEKT4, DDX1, HELT, PKP2, TNFRSF10B, IPO11, SLAMF8, DES, VASP, CEACAM1, LMBR1L, PHF11, GLS2, GALNTL5, DEPDC5, SYNE2, SUN5, OVCH2, LZTS1, ERMAP, ZNF684, PCDHGC3, GUCA1C, TAF4, ZNF225, FHL5, DHX57, WFDC13, CIMAP1B, CNOT2, TRAIP, TSLIG3A, TRAP1, PAQR6, SNAP47, SBK1, CKMT1A, DMAP1, UBE2I, NPY2R, ZPLD1, TRNAU1AP, KCNN2, OTC, TBC1D15, REEP3, SSR2, NECAB1, ECH1, ADRB3, PCYT1A, PHF19, TRMT61A, STRBP, ELMO2, PLAAT4, TRAF3IP2, TMEM88, SFMBT2, WRNIP1, ASB10, GRIK5, CYP17A1, SAMD3, SEC22B, ZBTB43, ADGRE3, ZNF154, SCRT1, ROS1, TMEM53, VWA7, PDIA4, ZNF197, DYNLT4, FLG, PIH1D1, RBM6, PNPLA7, ZCCHC10, SULF2, RNF130, VTN, RNF214, TNFAIP1, ZFC3H1, LMO3, PINK1, ZNF75A, ALX3, NSMF, ZNF443, PRKCA, HYCC1, SPPL3, ZIM3, RPS2, TENM2, SAXO4, CRTAC1, CLPSL2, ZNF581, ESS2, PAH, RCC1, OR8I2, DLC1, PNMA8B, ASB9, MAP1A, GP6, TSPYL6, KREMEN2, CCDC102B, MKRN1, RASSF8, TNFSF4, NUF2, DRC3, UQCRC2, CRBN, RBM11, RPL10, TPRN, COPS7B, ANKRD9, EXOC3L1, BMAL2, H2BW1, SPANXA1, SDAD1, TFAP2D, GTF2A1L, GNE, SDR9C7, YIF1A, STIM1, STON1, ZNF764, KRTAP4-5, RERGL, CCDC14, KRT76, TASL, PEX7, PEDS1-UBE2V1, P2RY1, TTF1, CCR10, TMC4, RAB40B, OPRM1, STK38, BAP1, COLEC12, DDOST, FAM120AOS, SH3TC1, TERB2, SCARA5, CIPC, KIF23, KIR2DS2, DNAAF2, STAT1, KRT8, TSNARE1, DPYD, KCNAB2, TRIM15, CSNK2B, RERE, MAML2, C1orf141, ZNF664, HDGFL1, SNX21, BLMH, STRN, ARL5B, ABCC10, TDO2, KCNAB1, OR13G1, ENOX2, ZNF433, IQCC, TRAF3IP3, GP1BB, CUL1, KRTAP11-1, SKA2, SH3RF2, CLTCL1, HS3ST2, KLK10, RHCG, FOLR2, NT5DC1, AGPAT2, FAM50A, C6orf62, FCGRT, COL10A1, RRAGB, LRCH3, CCDC71, PLXDC2, CAV3, F9, TRIML2, SLC25A30, BTBD16, MBD3L2, TANK, SCGN, DDX49, STARD7, CHGA, YARS2, TRA2A, RRP1, RAD54B, OCLN, LIN54, PRM3, SEC63, CCDC3, SRP68, GNG8, KIAA0408, PDE4D, MPEG1, FCER1G, H2AC4, DNAJC14, DNAJC25, SPO11, WDR7, RALYL, PSCA, COPS3, COL16A1, EFNB3, SOX13, KRTAP10-1, PTPRJ, C22orf31, IRAK4, BMP3, DEPDC7, SLA, INTS9, ALPL, CFAP119, DLGAP4, IL6R, WNT16, PIK3R6, UGGT2, C6orf118, FAM110D, INSYN2A, LTC4S, PCDHGA12, TRMO, VAV1, SAPCD1, TUFM, AHRR, FYB2, ZSCAN10, RFPL3, RALGAPA1, PPP2R2D, NCKIPSD, SOCS2, NUDT7, MCM9, VPS37B, HTR5A, ARMC12, ZNF254, NMUR2, LMTK2, KCNS2, PWWP3B, NOVA2, ZNF623, U2AF1L4, MED25, PRG3, NTNG1, CFAP97, SNAP91, MAGI1, ZNHIT6, EPCIP, TM2D1, VPS39, DCP1A, PDLIM5, PDE5A, PSORS1C2, DDX19B, EMCN, UNC5A, MSRA, PHOX2A, TRIM27, DLST, FCGR3A, SP7, DNAJC8, CARD9, DRC8, BLNK, ZC3H12D, KCNH2, PGA3, SLC16A12, TLE2, RNASEH1, ABI2, KSR1, GSK3A, GRAMD1B, EHHADH, SPRED1, STAT3, OR52W1, BACH2, STXBP5L, PPP2R5C, ALG3, NAA30, GPM6A, GNPDA2, OR2B2, DDX11, PCSK9, ZSCAN29, CKMT2, ABRA, MCCD1, F2RL2, TNFRSF1A, HOXC6, NFATC2IP, NOP53, IL16, CCDC73, TAGAP, KIF4B, SEL1L3, TACR3, CST3, AOC3, PIWIL3, PNKD, FILIP1, TTC12, COPS2, NTN5, OPRK1, PNPLA5, MADCAM1, POLD2, ST8SIA3, MANF, GPSM2, NCOA4, BRD8, PRPS2, PIP5K1C, RHOA, ATXN7, ARFRP1, ASB18, SEMA3D, DGUOK, KCTD9, FOXJ3, FDPS, EME2, CYBB, LITAF, KCMF1, AVPR1A, KRT2, CHST15, FAAH2, PLOD3, SLC35E2B, ADAM20, PTPDC1, ITSN2, HIVEP2, FECH, CD53, COMMD3, FAM131C, BHLHE23, GMPPA, ATP4B, IDE, TXLNA, GUSB, TREX1, TRIM60, PIGQ, MYO7A, H2BC15, IQCF3, SGK2, ARHGAP8, CEACAM21, NPM1, ZBTB7C, SLC35D3, GTF2E2, TMEM183A, CTNNA3, TP53, POLR2E, TRIM3, TTC1, KLK5, ZNF45, ZNHIT1, TEKT2, WASHC3, ZAR1L, CFAP57, STBD1, SLC26A11, PHF21A, MKNK1, ZNF346, PSMG1, SLC35G2, GSN, RARG, RET, CDKL1, SCG3, GDPD1, SHANK2, SPANXN3, FOXJ1, HCRTR1, DHX36, GPR148, IGFBP7, CGB7, ASB15, PABIR3, STAT5B, WDR41, EXOSC7, GUCA1B, PEX39, SAMD4B, EPHX3, KIAA1328, CCDC125, CCNI2, CFAP298, NOL10, TRAM2, CLCNKB, MOG, HAVCR1, ZNF624, CRACD, PRPSAP2, CCNI, RNH1, TRAPPC8, SPDYE1, TUBE1, MTMR14, STK38L, GPKOW, SLC38A11, TRIM61, PROZ, H2AC21, HSFX2, PIP4P1, UMODL1, CCDC158, ASB6, NR1H4, PCDHA3, ARHGEF39, CEACAM4, REPIN1, CCL27, POLR1F, UHRF2, PDE1C, ABAT, PRR23E, GRHPR, PLP2, SH3BP4, CCNYL1, ARHGAP15, VIM, RTN2, GFOD1, RPS7, FIBCD1, NOM1, FLT4, SALL1, HEATR1, HIGD1C, ZNF480, NSD2, CYP20A1, ODAD1, PTPRT, CD40, EXOC3L2, CLEC11A, AP5S1, USP24, SCARB2, NUDT1, EGFL8, NONO, PUS7L, LHX6, ARHGDIB, HACD1, TPSG1, VRK1, HMGA2, SLC2A6, QPCTL, LHX1, PSG8, ADAM33, SGF29, HDC, SLC35F1, BSCL2, OMD, UBE3D, NRBF2, FMNL1, WDR54, NMNAT1, PUS1, FAM181A, EMP3, EPHA5, NTF4, RAPGEF1, ULK4, TGFBR1, SPATA6, ELAVL4, ABCG2, PNLIPRP3, TIMM50, NSMAF, TTC39C, PDIA3, CABP4, WDR5B, FAM8A1, ZNF550
Column: jvi.01297-22-s0002.xlsx-hits_Q_below0_35-EntrenzID

Genes (457): SLC35G2, ANKH, SELENBP1, TAGAP, SYNE2, DMTN, ZNF764, KLHL12, OCLN, HSP90AB1, FGF12, COPS2, H2BW1, GGA1, MNS1, ATP23, CRBN, SRPK2, KRT79, HSPA12B, MCM7, ELMO2, C4orf17, DDX19B, FDPS, EFS, TRMO, PWWP3B, RSPRY1, ZNF433, ODAD1, ZAR1L, PRH2, TSPYL6, SH3RF2, KCTD4, COMMD5, WDR7, TXNDC12, CSNK2B, RPS18, GUCA1C, GNG8, CKAP2, SAPCD1, COMMD3, CEP57L1, CCHCR1, TXK, KIAA1217, ITSN2, COPS7B, KRT75, DNAJC14, MFF, CAMK2A, KCMF1, SEL1L3, BCS1L, ZNF154, ANXA2, POC1A, HCRTR1, APOBEC3D, LIMD1, C6orf118, SLC37A2, PHF7, GFOD1, PHF19, TUBE1, ZNF547, RGS9BP, PSMC5, STAU1, NLRP10, PRR23E, TANK, CCDC158, PARP6, ZNF480, PHF21A, ELAVL4, PDIA4, HELT, NBPF20, RGPD1, TRIM3, ACAD11, TNFSF4, TEKT2, FCHO1, SYCP3, TRIM27, MICU1, ARHGEF4, TRIM60, WDFY3, H4C2, RAC1, KANSL1, KCNN2, TNFAIP1, ZNF491, IFIT2, ARID5A, SQSTM1, ZNF385C, VRK1, EPHA5, CCDC102B, ZNHIT1, DPYSL5, HYCC1, SPANXA1, RERGL, KIAA0408, MXD3, RASSF8, FILIP1, CFAP119, MAP3K8, EXOC8, GAST, NDUFS4, CIPC, PSMD13, TRIM67, ERCC3, ZCWPW1, CST11, NFATC2IP, ABRA, ALG3, AKIP1, PHF11, SETX, SPDYE1, MLLT6, INTS9, TMEM53, TBC1D3C, MYPOP, MSRA, PATL1, NSMAF, HCK, SGO1, PPP1R36, GMPPA, FOXN3, CCDC14, WDR47, ISOC1, ZCCHC10, TSLIG3A, CFP, BRIX1, DMAP1, REPIN1, TOR1AIP2, VCPIP1, PDE4D, HAL, DCP1A, CCZ1B, POLR2E, IQCC, ZC3HC1, FAM167A, PTPDC1, TREX1, CHGA, ZC3H12D, PPAN, AZU1, VPS39, RAB2B, NCKAP1, CKMT2, CAVIN1, CCNYL1, RRAGB, IGFBP7, TRAIP, DCAF15, HES6, WRNIP1, MAGI1, FYB2, IL16, ARMC12, CLEC18C, NCOA4, ZNF528, PLEKHG5, KLHL20, ADD3, KCNH7, IKZF1, SLC7A1, ABTB1, CDC6, CDRT4, DENND2A, ZMYND12, SRP68, SNX21, DRC2, TEX9, DCTN1, SERPINB13, SLC44A5, PRG3, ULK4, NDNF, TRIM61, ABCA6, SLC35A5, PSMD7, AFG2A, TSEN2, TRAF3IP3, NIBAN3, CRTAC1, CCNI2, CENPP, TDO2, FGR, ZBTB44, TMEM183A, PARP8, OSBPL6, METTL16, TJP2, RBM43, DEPDC7, KIF23, HEY1, COG2, PRPS2, PLEKHG6, RUFY3, FAM120AOS, CCDC71, SLC26A11, NAA30, MORC2, WDR54, HLF, ABHD16B, STAU2, EPB41L1, SPC24, GTF2E2, CNOT2, RBM6, TMCC3, DDX49, VMA12, IQCB1, CLEC11A, GAPDHS, H2BC15, COX5B, NACA2, NOL4, MCM9, TGFBR1, PIH1D1, AGR3, NUP62, BLZF1, ZNF664, KRT12, KLC1, DYNLT4, CDK16, UBXN2B, TBC1D15, FAM91A1, CAMK2D, GPBP1L1, TRAF1, TXNIP, CCDC40, FECH, SKOR1, TASL, FAM241B, DUSP2, ZSCAN29, TSNARE1, GPSM2, GSTT1, ENOX2, KCNIP2, CKMT1B, PCDH20, CRYAA, CCDC27, ZNF230, RNH1, RHOQ, NSMF, SLC2A6, ZNF197, RFC5, FBXO11, DNAJC3, STBD1, STK38L, UBA6, ZNF550, TTC12, ZNF623, INSYN2A, MAP1A, COPS3, VAV1, ASIP, TRAPPC11, SULF2, SAXO6, HDC, NKX6-3, STK38, SEC22B, OSBPL2, TOPBP1, NR2E3, RGL1, SAMSN1, ADH1A, KIZ, ZFC3H1, IQCN, RUVBL1, BCKDK, PKP2, PLP2, STAT5B, PLAAT4, CORO2B, MKNK1, PRKCA, TSPAN13, BMERB1, TNFRSF10B, GBP4, PDLIM5, BCL2L12, FGF11, TRAF3IP2, BFSP1, DACT2, HOOK1, SRP9, RHOA, RAD54B, PABIR3, TOX3, STRBP, ANKRD9, FCER1G, KRT6C, LTV1, CREB3L1, CHTF18, TEX36, CCNI, TMEM176A, KCTD9, ZBTB9, TEKT4, TSGA13, NEDD1, TRIM15, REEP3, ARFRP1, COL16A1, ARMCX1, IER2, CYBB, ZNF443, RPS7, LZTR1, ZNF79, TACR3, MNX1, THAP8, VASP, MPP1, PI4K2A, PPP2R5C, IQCF3, CEP89, KLHL6, BTBD16, MED25, KRT39, MCF2L2, CIAO3, KLHL11, MAGEA2B, TEKT3, PCDHA3, PDLIM7, XDH, PCDHGC3, DES, ADRB3, IKBIP, PTPN21, SCG3, ERCC5, PAK5, SINHCAF, ZNF397, RNF157, DCTN2, SBK1, TDRKH, MAML2, STAG2, PNPLA5, STARD5, H4C13, SPANXN3, EIF3L, UHRF2, SSX2IP, TP53, ECH1, CTNNA3, FLOT1, PPM1B, SNAP91, MED29, BMAL2, RNF214, PEX39, ZBTB37, BLMH, ZNF112, LMNB2, TRAPPC8, SNX17, EMCN, NUP35, SFMBT2, KIAA1328, NUF2, CCDC125, TTC19, TRIM32, DPYD
Column: jvi.01297-22-s0002.xlsx-filtered_list-EntrenzID

Genes (788): TEX36, GMPPB, STAT5A, PER1, CASP1, SEC14L3, DNAAF4, ALDH3B1, OBSCN, PCGF2, AVP, UQCRFS1, PTPDC1, ATPAF1, MIB2, VPS4A, RASSF2, FGF4, GLTP, CSNK1A1, BEX5, METTL22, PDLIM7, VHLL, ODF1, SHC4, MYBPH, SMIM2, PLEKHN1, SACK1A, BMERB1, NRARP, PRKAR1B, CYSRT1, SLX1A, SYT6, RIMS4, TPGS1, COPS6, ANKRD9, ENDOV, SRARP, PPFIA1, BLZF1, HES4, PCDHGC3, CNP, KCMF1, AIFM3, PRSS57, EPB41L1, RNF41, SPRED1, MCM5, ZSCAN1, DLG2, ZNF397, SOCS7, INHBA, CCDC85C, GINS1, CLEC18C, LAMTOR3, MAB21L2, IQCF3, TK2, STAC2, DNAJB13, EP300, ARMCX3, HELLS, OSBPL2, HSD17B4, ARPC5, SUOX, TASL, DHX36, TRIM45, INKA2, COMMD5, TP53I11, CCNC, TRMT61B, POP7, FDX1, ABRAXAS1, KIF1B, PARP11, MCCD1, TDRKH, TSGA10IP, COL23A1, KRT73, C2CD2, LDHAL6B, ACSF3, PRPSAP1, AZU1, TM2D2, MTMR14, TACC3, PLEKHO2, CPOX, ASIP, ARHGAP15, COMMD6, NEUROD2, SGO1, CHRDL2, CAV1, TRAP1, TSLIG3A, FERMT1, MTM1, ATP6V1D, PSMG3, PTPRK, CUL5, LST1, IST1, CEP89, KCNAB2, ARHGEF4, ARID3C, CDK16, RFT1, HSPD1, MED25, FDXR, KCNAB3, DCTN5, SGSM1, FDPS, CCDC50, KIZ, DUSP14, ERBB3, PSMB1, DBF4B, PIK3R2, CST4, SNX4, NUP54, SYTL3, DTX3, VBP1, PLEKHA1, KCTD4, FGL2, ZAR1L, DENR, SCO2, WDR59, LIAS, CCT4, EXOSC3, CNOT10, PATL1, HYLS1, MMAB, FBXL8, ODAD3, FBXL20, NUDT5, PDPK1, RNF214, ADD3, ATG4C, PIK3R5, ISOC1, PHKG2, DYNLT4, DEF8, MRM2, UPRT, C4orf17, ACTMAP, CGRRF1, NAXE, HP1BP3, PNPO, NRBP2, EXOSC2, FAM185A, KRTAP26-1, CCT6A, E2F5, KRT6C, ZNF691, WWC3, TSSK6, POLH, RAB26, UHRF2, CAPSL, CCDC125, ARL8A, VHL, SMIM11, ADAM17, N4BP2L1, CRYZ, TRIM6-TRIM34, KCTD14, NPL, RASGRP2, NCCRP1, DOCK3, CBR4, FXYD7, MIIP, OLIG1, DRC2, GOLGA7, PTS, PSMC3, MICU2, GUCD1, FKBPL, SUPV3L1, CDC23, SUCLA2, SNX29, RGS3, DIRAS3, NUDT16, PLEKHA2, ABHD12B, STAT4, CMPK1, TRIM49, LAGE3, ZNF174, FBXO44, LANCL3, TALDO1, PLAAT4, PDZD7, PRG3, RHOBTB3, LSMEM1, CTAG1B, BIN3, VEGFB, POU2F2, ABRA, FBXO7, RAB9B, HSPB9, MGARP, NDUFAF4, CDK5R1, PDXDC1, MYBPHL, KSR1, HINT1, BOLA2, TBC1D3B, RDH13, PROX1, MUC13, CAMK2A, HUNK, COMMD4, HSPA2, IGFN1, AKR1C1, STX11, PHYHD1, FRMD1, GBP3, VEGFD, DIS3L2, VWC2, DMAC1, RPH3A, CCDC83, CCDC120, RSPH14, PDK1, ZNF41, PEX11A, MAP2, MECOM, FAAP100, GNA11, APBA3, NRIP2, CTNNA3, NKD2, BTRC, PGAM4, THAP11, DCAF10, ACAD11, C1orf94, AIFM1, NDUFAB1, FNDC8, BCS1L, FBXO43, KCNG1, SMAD9, MRPL28, FRMD6, ASB9, EMILIN1, MMS19, EXOC6B, CSTF2T, TPGS2, ARL6IP4, GMPPA, FARSB, DOK3, SNRK, RUSC1, RRM2, SAMD7, JAK2, CCDC8, CENPP, CCDC158, HUS1, SNRPN, CACNB1, SUMF2, KRT79, FAM117B, HMGN5, TNFSF13B, GRB7, SNAPC3, PTCRA, RPP14, MTMR10, RASA3, CEP20, HCFC1, TROAP, RND2, PARP6, NOL4, SYTL5, GTF2A2, PRUNE1, EMCN, LAP3, PDE4DIP, CPSF4L, FASTKD4, SLA, CDKL5, MEPCE, ARHGAP25, ZNF324, AFG2B, CAMK2D, DGCR6, BOLA1, TESPA1, PABPN1L, CKMT1B, MRPS25, THRSP, PLEKHG4B, COPS2, OPRM1, GPS1, IMPDH1, SSBP1, ZNF45, SAMD4A, ATAD3C, GNG8, PDPN, TEX13B, TEX30, DCAF15, EIF4E3, PRKCA, GAST, SORD, TRIM41, COL10A1, GAPDHS, NSMCE3, TTC19, KLHL20, HENMT1, PAFAH2, YWHAB, RMI2, CKMT2, ZBTB44, ACAA1, HDC, SRMS, C1orf122, UBE3B, BPIFA1, KDF1, IGF2, CLASP2, AK2, PRDX3, PSME1, HGF, KIAA1217, LGALS12, SNU13, TXNRD3, STBD1, ADH7, ADH4, FSD1, PCBD2, TMEM182, PITPNM3, INSL3, RHOJ, SSH3, MCRIP1, MCEE, RBPMS, NBPF20, ADAP2, SEPSECS, TRPC4, SMOC1, SMDT1, CFAP77, YARS2, TTI1, TCP11L1, NACA2, RRAGA, CBFA2T2, MTRF1L, KYAT3, F8, MAMDC2, ZC3H12D, HELT, KRIT1, STAT5B, RUFY4, GALNT3, TRIM11, SH3GLB1, FAS, PDHA1, VPS54, HSPA9, PRKACB, PLEKHG7, OBP2A, SH2D1B, SLC44A5, FRAT2, RBPJL, CC2D1B, TRIOBP, PRDX2, COMTD1, DND1, PALM2AKAP2, PDLIM1, RBM4, ATIC, AKT2, BORCS6, EDIL3, EDEM3, DLGAP2, TULP1, SPATA25, DCP2, NF2, LSM10, SPHK1, HSCB, SLC25A6, PIK3R1, RASSF7, IDE, POLR2A, IL36A, HSP90AB1, BOLA3, AASDHPPT, NAA30, STX19, SPTBN2, MTG2, PGPEP1, MVB12A, PRDX5, RAB42, GLUD2, RPS27A, DCANP1, DAD1, BDH2, MRPL43, CFAP100, PPP1CC, CAT, FSD1L, VILL, MPDZ, CTAG2, ZFYVE1, TPRG1L, ZNF488, MDH2, NLRP10, ARFRP1, TRPM8, ANKHD1, DNAJC3, OLFML2B, FLOT1, ABCC1, CCZ1B, PSD4, PTPN18, RAD51, ADAM20, CBLN4, KRABD2, C8orf74, UXT, PLAAT3, SAPCD1, MEIS2, FAM161B, RASL10A, SNX21, GSTA4, CCDC127, ABCC3, ARMC12, TGFBR1, PRR30, ABCB1, SDS, SYT2, IFIT2, CTAG1A, EXOC7, CROT, IQCN, RHOQ, PCYT2, KLHDC9, FBXO9, C1QTNF9, GMFB, GCC1, CIMAP1A, M1AP, NT5C, RPUSD4, RFC5, PILRA, ARPC1B, FGD6, GFPT2, HSPA1A, VPS16, THAP8, TEDC1, TENT5B, INSYN2A, COMMD10, CRB3, C6orf141, SAXO5, DPM3, ATAT1, EGLN1, PRPS1, FAM43A, KRT74, KLHL14, ZBTB32, POLR3D, KTI12, RHPN1, INAVA, RGS6, MRPS24, MYH7B, MTHFD2, BET1L, ENO3, HYCC1, CPSF4, SNX33, XAGE2, FYB2, AGPAT3, NKX6-3, SULF2, IRAK1BP1, CKMT1A, GAD1, SREK1IP1, PARP3, ANXA4, TUB, VPS39, SDR9C7, SH3RF2, HAL, PPIAL4G, NEDD1, TCF15, DMD, FTL, MRM3, UVSSA, PIK3R3, SMAGP, SSC5D, KHDC4, EEIG2, KCTD7, CTNND2, RBFOX2, SSX4, ZBTB42, KCNAB1, DIAPH2, IFT57, CIMIP2A, MRPL12, ALDOB, HID1, VGLL1, GFOD1, ACOT11, DCDC2B, EEF1AKMT2, APLN, BRIX1, VDAC3, NDUFS3, ANKS1B, CXCL3, ADD2, AGK, PWWP3B, SPANXN3, GATAD2A, SPATA2L, IQUB, RFESD, FAM110B, CPNE5, RBX1, ASRGL1, DECR2, VAC14, DKKL1, PRPS2, FANK1, ATP23, ERCC5, CCNL2, RAD51D, PSMC5, NAT1, PFKFB1, MCM7, ODAD1, KCTD16, RAC1, MSRA, TBC1D3C, DNAJA3, TRIM48, DHDDS, PNCK, TREX1, SH2D2A, MACROD1, SAV1, SPIRE2, ADH1A, AURKC, SCT, TUBGCP3, KLRG2, MYLIP, ARMC10, EDN3, ADH1C, BCKDK, MCF2L2, KLHDC7B, TRIP13, SH3BP4, KMO, ZNF843, PKLR, TTC9C, DIP2A, UBL3, ARHGAP20, HSPA12B, RCHY1, AP1M2, ODF2L, DLST, GTF2E2, ZNF75A, NPW, RAMP1, ARHGAP17, FBXO11, GSPT2, DPYSL5, RASL10B, PRKN, NIBAN3, TNFAIP1, ECHDC2, STAC, SYT13, DNPEP, ELP4, CFAP119, RAB2B, PFDN2, CIBAR2, SPAG11B, RAB40A, ACAA2, RGS18, DTX3L, PPM1B, APBB2, FASN, CLPP, GATD3, PREP, HSPA8, EEF1A1, SH2B1, MID1IP1, FBXL2, CSNK2B, EIF3H, SAA4, KLHL34, FIGNL1, SF3A2, GSTT1, FAM167A, OTUD7A, TNS4, BNIP5, CUTA, RNF144A, CCN2, MTMR11, RTL8C, MMP19, RIPOR3, POLR2E, GMPR2, ANAPC10, NDUFV2, SENP1, FAM216A, OSBPL6, CEP41, CRYAA, DEPDC7, PSMC2, ALKBH3, FBXL22, ADGRF5, NCOA4, SOCS2, ARMCX4
Column: jvi.01297-22-s0001.xlsx-hits_Q_below0_35-EntrenzID

Genes (345): STAT5B, PCGF2, DTX3L, CDK5R1, PDLIM1, C1orf122, SLC44A5, ACAD11, SH2B1, SCO2, IST1, INSL3, RDH13, RPUSD4, PGAM4, SPATA25, PSMG3, MTMR14, COL23A1, SULF2, CCDC83, YWHAB, SPHK1, DCANP1, CCDC50, BMERB1, CST4, AKR1C1, SNRK, KRTAP26-1, ABCC1, PATL1, YARS2, PARP11, CENPP, NDUFS3, COMMD4, SGO1, EEF1AKMT2, CLEC18C, LDHAL6B, TRPC4, TSGA10IP, ASIP, NT5C, COPS2, THRSP, SSX4, PCYT2, ASB9, RAB42, ODAD3, TRIM48, PHYHD1, RCHY1, TREX1, FRAT2, RBX1, KRABD2, SH3GLB1, RTL8C, DIAPH2, PDXDC1, DCTN5, AGK, NDUFAB1, HSPA8, XAGE2, SEC14L3, POU2F2, EIF4E3, PRUNE1, EP300, CEP20, HYLS1, PDLIM7, DCP2, HMGN5, CNOT10, NEDD1, TM2D2, NLRP10, RASGRP2, ANKHD1, NDUFV2, KRT6C, SNU13, DRC2, HES4, ABRAXAS1, TEX30, CAMK2A, LANCL3, CDKL5, SLC25A6, AASDHPPT, ODAD1, MIB2, TUBGCP3, PRSS57, M1AP, FIGNL1, IGFN1, FARSB, AZU1, EDIL3, GRB7, SPATA2L, KCNG1, PAFAH2, FBXO43, VGLL1, DPM3, MED25, GLUD2, CCDC120, RASL10A, CCN2, STBD1, SH2D2A, PPP1CC, MAB21L2, GINS1, SUPV3L1, FTL, SH2D1B, RHOJ, ZNF41, DLG2, HSD17B4, UHRF2, DHDDS, ATP6V1D, ABCB1, ARMCX4, CSTF2T, VDAC3, GTF2E2, TASL, SUMF2, TRIM6-TRIM34, MAP2, ACAA2, CPSF4, SSH3, LGALS12, THAP11, CCDC125, MIIP, FBXL22, ADGRF5, SORD, TRIM41, NCCRP1, PRKCA, FBXO44, MMP19, FGF4, TACC3, TSLIG3A, PDE4DIP, VHLL, PTCRA, FSD1L, TCF15, ZNF324, HGF, FDX1, RSPH14, DEPDC7, CYSRT1, HSP90AB1, MMS19, SCT, ODF1, SMAGP, CACNB1, ABRA, PEX11A, RRAGA, DGCR6, CPOX, ODF2L, TK2, CEP89, PRG3, FRMD6, ACTMAP, GAST, FASN, MTG2, KCMF1, PHKG2, SPANXN3, FAS, DKKL1, SNRPN, RASSF2, TTI1, ABCC3, E2F5, BPIFA1, PREP, DNAJA3, SH3RF2, PTS, RAC1, PLEKHA2, ARMC12, GBP3, HAL, CCNC, TRIM49, CIMAP1A, SUOX, ERBB3, ADD3, CCDC158, TALDO1, DNPEP, SAXO5, TNFSF13B, PLEKHN1, MYBPH, SGSM1, SMDT1, PSD4, KYAT3, ZFYVE1, CTNNA3, DENR, AGPAT3, PRKAR1B, AURKC, PRPS2, GOLGA7, POLR2A, CRB3, RAB9B, HP1BP3, TMEM182, BOLA3, TTC19, SMOC1, MCCD1, GAD1, RPP14, THAP8, RNF144A, CAPSL, FERMT1, MTRF1L, TCP11L1, IFIT2, HELLS, GATAD2A, SNX4, CSNK1A1, VILL, KLHL34, PSMB1, ATP23, HSPA2, CAT, KIAA1217, KDF1, PALM2AKAP2, C8orf74, RAB26, BRIX1, BET1L, DMD, VEGFD, PLEKHG4B, IQCN, PFKFB1, KCTD14, NPW, MSRA, CLASP2, PGPEP1, FASTKD4, HSPB9, FAM161B, CPNE5, NOL4, IFT57, ZNF843, DTX3, OLIG1, RIPOR3, FBXO11, FBXO9, VPS4A, PLEKHO2, CIMIP2A, APLN, MTM1, VPS39, PTPRK, RPH3A, CGRRF1, RRM2, FAM117B, FDXR, SAMD4A, RGS6, ERCC5, ADAM17, PPFIA1, MDH2, FBXL2, GSPT2, DNAAF4, TESPA1, ACSF3, ANXA4, SPAG11B, CBR4, MTHFD2, ATG4C, VWC2, ARMCX3, UVSSA, TRPM8, NRARP, TEX36, RFT1, BORCS6, KLHDC9, SUCLA2, RAB40A, ANKS1B, HUNK, TGFBR1, FAM110B, COMMD5, PDK1, RFC5, HUS1, EPB41L1, ANKRD9, UXT, SAV1, MACROD1
Column: jvi.01297-22-s0001.xlsx-filtered_list-EntrenzID

Paper: PMC9555202
